Paper: PMC6088798
Gene lists read by software from the paper's tables and supplementary files (Rummagene). Names were converted to human gene symbols, whatever the organism studied; row order is not kept.

Column: v1.xml-Table_1-Multivariate_Cox_regression
Genes (6): TWIST1, ZEB2, HR, SNAI1, ZEB1, SNAI2
